Paper: PMC3627611
Gene lists read by software from the paper's tables and supplementary files (Rummagene). Names were converted to human gene symbols, whatever the organism studied; row order is not kept.

Column: 1740-3391-11-3-S1.xlsx-Meta-analyses_regressions-Unnamed_10
Caption: a few other SNPs included for suspected relevance to sleep disorders [30]. In addition, 4**1**  Additional file 1Summary of Sleep Clinic, DSPS, and GenRED data sets. Worksheet 1, Meta-analyses and regressions: contains the main PLINK linear regression and meta-analysis outcomes for the polymorphisms analyzed. For the column key, see worksheet 1, cell B870. Worksheet 2, Sleep Clinic Set Test: shows the gene-wise PLINK set test results for the Sleep Clinic sample. Worksheet 3, DSPS Set Test: shows the gene-wise PLINK set test results for the DSPS study sample. Worksheet 4, Pleiotropy of Delayed Sleep Phase and Depression-Associated SNPs  Click here for file
Genes (39): RXRA, NPAS2, CSNK1D, PPARGC1B, TIMELESS, FXR2, MTNR1B, MEIS1, BMAL2, PER2, TEF, CSNK1E, RARA, ASMT, PER1, GSK3A, TPH1, HLF, DDC, NR1D1, RORA, DBP, PER3, RORC, MTNR1A, CRY2, FMR1, APOE, GSK3B, FMR1NB, CLOCK, OPN4, CRY1, BTBD9, BMAL1, GNB3, NR1D2, NOS1, AANAT

Column: 1740-3391-11-3-S1.xlsx-Sleep_Clinic_Set_Test-SLEEP_CLINIC_SET_TEST; 1740-3391-11-3-S1.xlsx-DSPS_Set_Test-DSPS_Set_Test
Genes (37): RXRA, ASMT, GSK3A, BHLHE41, MTNR1B, CSNK1E, NFIL3, CRY2, TEF, PER2, AANAT, GNB3, OPN4, DDC, PER1, CSNK1D, DBP, NPAS2, BHLHE40, MAP2K5, FMR1, NR1D1, TIMELESS, MTNR1A, PER3, RORA, NR1D2, CLOCK, SET, FXR2, RORC, GSK3B, TPH1, BMAL1, PPARGC1B, CRY1, HLF
